Paper: PMC11296104
Gene lists read by software from the paper's tables and supplementary files (Rummagene). Names were converted to human gene symbols, whatever the organism studied; row order is not kept.

Column: EPI4-9-1589-s001.xlsx-Feuil1-Gene
Genes (7): CACNA1E, CNTNAP2, GABRA1, NRXN1, PCDH19, PNPO, SCN8A
